Paper: PMC8745159
Source: Rummagene, which extracts columns of genes from supplementary tables. Genes are given as human symbols even where the study used another organism, and not in the table's order.

Column: ijms-23-00289.nxml--Symbol
Caption: 16 shared proteins related to intestinal integrity between AFM1 and LF + AFM1 treatment (**Table 1**)  Correlation between DEGs and DEPs in the differentiated Caco-2 cells exposed to AFM1 and LF + AFM1 treatmentmRNACLUGNAI1AGRNRRM2HNF4APVRJUNDPCK1ERBB3INSRAREGEXOC2EP300CYFIP2NCOR2DOCK1
Genes (16): AGRN AREG CLU CYFIP2 DOCK1 EP300 ERBB3 EXOC2 GNAI1 HNF4A INSR JUND NCOR2 PCK1 PVR RRM2
